Source: Rummagene, which extracts columns of genes from supplementary tables. Genes are given as human symbols even where the study used another organism, and not in the table's order.

Genes (20): GLE1 DNM2 ECEL1 MYL11 MYBPC2 CNTNAP1 TNNI2 GLDN ADGRG6 MYH3 ZBTB42 TPM2 PIP5K1C ADCY6 NEK9 PIEZO2 TNNT3 MYH8 MYBPC1 ERBB3
Column: genes-12-00943.nxml--Gene
Caption: have been developed to examine the mechanisms behind DA and to test therapeutic interventions (**Table 1**)  List of genes and associated conditions and models of distal arthrogryposis (DA) and lethal congenital contracture syndrome (LCCS) used for study. Autosomal dominant (AD), Autosomal recessive (AR) [9,11,12,14,16,17,18,19,20,21,22,23,24,25,26,27,28,29,30,31,32,33,34,35,36,37,38,39,40,41,42,43,44,45,46,47,48,49,50,51,52,53,54,55,56,57]ARTHROGRYPOSISMYH3TPM2MYLPFMYBPC1MYBPC2TNNT3TNNI2PIEZO2ECEL1MYH8LETHAL CONGENITAL CONTRATURE SYNDROMEGLE1ERBB3PIP5K1CDNM2ZBTB42CNTNAP1ADCY6ADGRG6NEK9GLDN

Genes (9): PIP5K1C ADGRG6 GLE1 ERBB3 GLDN MYH8 NEK9 ADCY6 ZBTB42
Column: genes-12-00943.nxml--Disorder

Paper: PMC8234565
